Paper: PMC8571088
Gene lists read by software from the paper's tables and supplementary files (Rummagene). Names were converted to human gene symbols, whatever the organism studied; row order is not kept.

Column: main.nxml--Gene
Caption: used to real-time PCR fluorescence quantification. The primers of the target gene are in **Table 1**  The sequence of primers used in the experiment (chicks)GAPDHIL-1βTNF-αIL-6COX-2iNOScaspase-1caspase-3caspase-11
Genes (5): IL6 CASP3 GAPDH CASP1 PTGS2
